Paper: PMC5387376
Source: Rummagene, which extracts columns of genes from supplementary tables. Genes are given as human symbols even where the study used another organism, and not in the table's order.

Column: 13046_2017_520_MOESM1_ESM.docx-1-Gene
Genes (10): FBXL5, ARID4B, KATNAL1, EPHA4, ZNF800, ZNFX1, BTG3, PKD2, PTPN4, SLC40A1
